Paper: PMC4947384
Gene lists read by software from the paper's tables and supplementary files (Rummagene). Names were converted to human gene symbols, whatever the organism studied; row order is not kept.

Column: ejhg201617a.nxml--Unnamed_0
Caption: Figure S4. Variants at 10 loci attained genome-wide significant evidence of association with T2D (**Table 1**)  Association summary statistics for T2D for lead SNPs attaining genome-wide significance (P<5 × 10−8) in 9747 cases and 61 857 controls from the GERA cohortLocusTCF7L2IGF2BP2JAZF1SLC30A8CDKAL1CDKN2A-BMHCMACF1TOMM40-APOEANKRD55
Genes (8): SLC30A8, MACF1, TCF7L2, IGF2BP2, CDKAL1, JAZF1, ANKRD55, HLA-C
